Gene lists read by software from the paper's tables and supplementary files (Rummagene). Names were converted to human gene symbols, whatever the organism studied; row order is not kept.

Genes (6): ATP5PF F2 F8 F5 F3 F7
Column: ijerph-17-08252.nxml--Factor
Caption: The results obtained are shown in the **Table 1**  Composite reliability and average variance extracted values of each factorF1F2F3F4F5F6F7F8

Paper: PMC7664890
